Paper: PMC13545135
Gene lists read by software from the paper's tables and supplementary files (Rummagene). Names were converted to human gene symbols, whatever the organism studied; row order is not kept.

Column: v1.xml-Table_I-Gene_Symbol
Genes (5): ACAN ACTB ADAMTS5 GAPDH SOX9

Column: v1.xml-Table_II-GDF5-treated_CPCs_versus_non-treated_CPCs
Genes (30): ACAN ANGPTL2 ANXA8L1 APOA1 APOD C1QTNF3 CHAD CHST6 CILP2 COL11A2 COL2A1 COL9A1 COL9A2 COL9A3 COMP F13A1 GFAP HAPLN1 IER3 MELTF MXRA5 PAPSS2 POSTN PTH1R S100B SCD SERPINE1 SOX9 SP7 WWP2

Column: v1.xml-Table_II-Unnamed_3
Genes (30): ADAMTS1 ADAMTS5 ANTXR1 CDH2 CTSV DPYSL3 FIBIN GEM GLIS2 HYOU1 IFIT1 IGFBP3 LGR4 LTBP3 MARCKS MMP14 NBL1 NCAM1 NIBAN1 PLXNA2 PRSS35 RNF213 SEMA3B SEMA3D SEPTIN11 SHF TGFB2 TP53INP1 VCAN VDR
